Paper: PMC13712945
Gene lists read by software from the paper's tables and supplementary files (Rummagene). Names were converted to human gene symbols, whatever the organism studied; row order is not kept.

Column: jvi.01033-26-s0002.xlsx-File_1-Unnamed_1
Genes (71): CD22, CD79A, CD163, CD68, CD2, CD207, CD80, CD40LG, CD109, CD8B, CD5, CD14, CD84, CD320, CD101, CD6, CD44, CD247, CD53, CD79B, CD40, CD27, CD72, CD163L1, CD151, CD200R1L, CD300LF, CD8A, CD83, CD3G, CD300E, CD1B, CD28, CD33, CD47, CD200, CD24, CD58, CD3D, CD37, CD59, CD69, CD34, CD3E, CD63, CD48, CD248, CD86, CD81, CD300LG, CD70, CD1D, CD160, CD82, CD46, CD52, CD244, CD36, CD1C, CD177, CD180, CD4, CD38, CD276, CD274, CD55, CD96, CD93, CD226, CD164, CD209
